Paper: PMC11924867
Source: Rummagene, which extracts columns of genes from supplementary tables. Genes are given as human symbols even where the study used another organism, and not in the table's order.

Column: 12870_2025_Article_6385.nxml-Table_1-Strains
Genes (5): RPS16, RPS17, RPS18, RPS19, RPS21
